Gene lists read by software from the paper's tables and supplementary files (Rummagene). Names were converted to human gene symbols, whatever the organism studied; row order is not kept.

Genes (9): AKT2, JAK3, PTGS2, HSP90AA1, RPS6KB1, ABL1, TNF, PDGFRA, HSP90AB1
Column: v1.xml-Table_1-Protein; v1.xml-Table_5-Protein

Genes (8): HSP90AB1, HSP90AA1, AKT2, SIRT1, BCL2, MAPK8, ABL1, TNF
Column: v1.xml-Table_4-Name

Genes (10): SERPINE1, SGK1, JAK3, PRKCD, MAP2K3, RPS6KB1, PDGFRA, CD38, PRKACA, LRRK2
Column: v1.xml-Table_4-Name_1

Paper: PMC13680805
